Paper: PMC11727269
Gene lists read by software from the paper's tables and supplementary files (Rummagene). Names were converted to human gene symbols, whatever the organism studied; row order is not kept.

Column: ADVS-12-2407628-s001.docx-0-184_disease-responsive_essential_genes_of_SCZ
Genes (31): PSTPIP1, MAP2K3, STK3, SMARCE1, FBXO25, SHROOM3, TRPC1, CORO7, DBN1, ITPKB, PCDHGB1, PFN2, ZCCHC4, SLC30A7, RHNO1, PSME3, ARHGAP24, KSR1, PDCD2, VPS37C, LIMK2, HSPB1, RPL29, HSBP1L1, PEX5, NEDD4, RNF166, MCF2L2, KDELR3, BRD4, DNAJB1

Column: ADVS-12-2407628-s001.docx-0-184_disease-responsive_essential_genes_of_SCZ_1
Genes (31): SF3B5, FGD3, PRDM2, ACTR1A, TET1, BCL6, SYT11, CASC3, MYH9, TRPM2, KCTD17, ADRM1, UFM1, DSG2, RAB3D, SVIP, TNIP1, GNL3L, CNOT12, TICAM1, EML6, UBE3C, CENPC, ARK2C, CCNI, ADORA2A, TADA1, GALK1, PPARGC1A, ADAP1, TRIP11

Column: ADVS-12-2407628-s001.docx-0-184_disease-responsive_essential_genes_of_SCZ_2
Genes (31): EXD2, TAGAP, UTRN, KATNAL2, SYNGAP1, TRIP6, UNC45A, UBE3D, ARFGAP1, ATAD1, GSR, PTPN6, MYB, TBCA, PRKRA, CSNK1G2, DDX54, EML5, LRWD1, ARL2, STON2, KRT5, RUFY3, MTMR9, ENTPD1, AGPAT5, GRB2, TOMM40L, DENND3, TNS3, TRIM28

Column: ADVS-12-2407628-s001.docx-0-184_disease-responsive_essential_genes_of_SCZ_3
Genes (31): RAB11FIP1, RABGGTB, BICD1, AMN1, PRKACA, RLF, ARPC5, CDK9, FGF13, NCLN, BBS2, LRRC8C, SMURF1, CPNE9, DNM1L, BCL2, GRK2, RRM2B, TSNARE1, CTNNBIP1, TOM1, ERCC6L2, CRTC1, BAIAP3, PACSIN2, ZNF451, NISCH, TOMM5, CYTH2, MYBBP1A, APH1A

Column: ADVS-12-2407628-s001.docx-0-184_disease-responsive_essential_genes_of_SCZ_4
Genes (30): STK35, STAT3, ARPC3, RNF168, CEP152, ZSWIM4, ESR1, MAPK7, ULK1, TRAF3IP2, SLIT1, DENND2B, SIRT5, PHF1, SEMA7A, RIOK1, KIF16B, IFFO1, NUDT1, ZYX, FOXP1, SUPT6H, WAPL, MAP3K14, MYO1B, FASN, SHPRH, PALLD, PTP4A3, STMN1

Column: ADVS-12-2407628-s001.docx-0-184_disease-responsive_essential_genes_of_SCZ_5
Genes (30): PHF23, CDT1, PLXND1, MAP3K13, AP1AR, TRPC4AP, ESCO1, ARHGAP27, CSK, SOCS2, DOT1L, PRPF40A, SEPTIN1, PLXNA2, ARID2, PACS1, FAF1, GET4, MED28, FEZ1, RING1, NPHP1, SPTBN1, SNX24, MAPK8, CD47, MPZL1, DLG2, CAMK4, CELF2

Column: ADVS-12-2407628-s001.docx-5-Gene
Genes (6): PLXND1, IFFO1, CYTH2, BICD1, KDELR3, ARFGAP1
